Source: Rummagene, which extracts columns of genes from supplementary tables. Genes are given as human symbols even where the study used another organism, and not in the table's order.

Genes (19): ABCC1, CCDC17, CD200R1, CDCA7L, FECH, HES6, HYI, JDP2, MYO1B, NCS1, PDLIM7, RANBP3, RAP1GDS1, RASGRP4, RB1CC1, SLC25A45, SNX16, TNNT1, UBQLN1
Column: pone.0045466.s016.xlsx-Tabelle1-Table_S5_Alternative_CDS_usage
Caption: TSS (Table S4), and 20 genes with different CDS in M1- and M2-like macrophages (**Table S5**)  Alternative CDS usage. (XLSX)  Click here for additional data file

Genes (9): EIF4ENIF1, HRH1, JDP2, NCS1, PDE2A, PUS7L, SMARCD3, TRIQK, TSC22D1
Column: pone.0045466.s014.xlsx-Tabelle1-Table_S3_Alternative_promoter_usage
Caption: (TSS), and coding sequences (CDS) [21]. This analysis revealed 9 genes with alternative promoters (**Table S3**)  Alternative promoter usage. (XLSX)  Click here for additional data file

Genes (28): ABCC1, ABHD16A, ARNT, ASRGL1, CCDC17, CD200R1, CD36, CDCA7L, DCTN1, FECH, GBA1, HES6, HYI, MBOAT7, MTERF2, NDUFC1, NRGN, NT5C3A, OSBPL9, RANBP3, RAP1GDS1, RASGRP4, RB1CC1, SNX16, TNNT1, TRIQK, UBQLN1, WFS1
Column: pone.0045466.s015.xlsx-Tabelle1-Table_S4_Alternative_TSS_usage
Caption: analysis revealed 9 genes with alternative promoters (Table S3), 28 genes using alternative TSS (**Table S4**)  Alternative TSS usage. (XLSX)  Click here for additional data file

Paper: PMC3448669
